Paper: PMC5490518
Source: Rummagene, which extracts columns of genes from supplementary tables. Genes are given as human symbols even where the study used another organism, and not in the table's order.

Column: nutrients-09-00539.nxml--Gene
Caption: and consequent amino acid alterations, Hardy-Weinberg equilibrium, and minor allele frequencies, are listed in **Table 1**  Panel of genetic variants, minimum allele frequency, and Hardy-Weinberg equilibrium of the six polymorphisms involved in one-carbon metabolismMTHFRMTRMTRRRFC1DHFR
Genes (5): DHFR, MTHFR, RFC1, MTRR, MTR
